Gene lists read by software from the paper's tables and supplementary files (Rummagene). Names were converted to human gene symbols, whatever the organism studied; row order is not kept.

Genes (13): PACRGL, TBC1D7, TRMT10B, CEP95, HSF2, MBNL2, EDRF1, MINDY3, DHX35, GRK6, TRA2A, CNOT4, TMEM106C
Column: mmc2.xlsx-overlapping_genes_c4_melanoma-Supplementary_table_1_Overlapping_genes_with_significant_alternative_splicing_events_both_in_the_melanoma_analysis_and_the_CD4_T_cell_analysis

Genes (20): QTRT2, AMBRA1, FBXO38, FYN, YTHDC2, RPAIN, TRMT2B, LUC7L, CLEC16A, PTS, ZNF706, YIPF1, CPSF4, LITAF, ECI2, NFAT5, BPTF, CASP8, PPP3CC, CLK1
Column: mmc2.xlsx-overlapping_genes_c4_melanoma-Unnamed_1

Paper: PMC12135390
